Paper: PMC12441153
Source: Rummagene, which extracts columns of genes from supplementary tables. Genes are given as human symbols even where the study used another organism, and not in the table's order.

Column: 41467_2025_63681_MOESM1_ESM.pdf-39-Unnamed_0
Genes (13): B3GAT1, CCR7, CD14, CD19, CD4, CD69, CD8A, FAS, ITGAE, LAMP1, NCAM1, PTPRC, TNF
